Source: Rummagene, which extracts columns of genes from supplementary tables. Genes are given as human symbols even where the study used another organism, and not in the table's order.

Genes (501): AAGAB ACTL6A ACTR3 ADAM17 ADAMTSL2 AGMAT ALG10 ANAPC1 ANAPC7 ANLN AP1AR ARHGAP11A ARHGAP11B ARHGDIB ARHGEF39 ARL5B ARL6IP6 ASF1B ASPM ATAD2 ATAD5 ATP13A3 AUNIP AURKA AURKB B3GNT5 B3GNT8 BIRC5 BLM BORA BRCA1 BRCA2 BRI3BP BRIP1 BUB1 BUB1B BUB3 CBX7 CCDC138 CCDC159 CCDC43 CCDC77 CCNA2 CCNB1 CCNB2 CCNF CCT4 CD302 CD74 CD81 CDC20 CDC25A CDC25C CDC27 CDC45 CDC6 CDC7 CDCA2 CDCA3 CDCA5 CDCA8 CDIP1 CDK1 CDK2 CDKN3 CDT1 CENPA CENPE CENPF CENPH CENPI CENPK CENPL CENPM CENPN CENPO CENPQ CENPU CENPW CEP152 CEP55 CEP76 CEP78 CGAS CHAF1A CHAF1B CHEK1 CHEK2 CHORDC1 CIP2A CIRBP CKAP2 CKAP2L CKS1B CLSPN CMSS1 CNOT9 CPQ CPSF2 CPSF3 CRY2 CSE1L CTPS1 CTSD CTSO CTSV CUL2 DARS2 DBF4 DBF4B DCUN1D1 DDIAS DDX18 DDX21 DDX55 DEK DENR DEPDC1 DEPDC1B DEXI DHFR DHX36 DIAPH3 DKC1 DLGAP5 DNA2 DNAJB11 DNAJC10 DNAJC9 DONSON DPYSL2 DSCC1 DTL E2F2 E2F8 ECE2 EFCC1 EHBP1 EIF2AK2 EIF2S1 EIF2S2 EIF3J EIF4A3 EME1 ERCC6L ERLIN1 ERO1A ESCO2 ESPL1 EXO1 EXOSC2 EZH2 FANCA FANCB FANCD2 FANCG FANCI FBXO45 FBXO5 FBXW4 FEN1 FOXM1 FUCA1 FXR1 FXYD1 GABPB1 GALNT18 GEN1 GFM1 GGA2 GINS1 GINS2 GINS4 GMNN GMPS GNG7 GPR19 GTF2E1 GTF2H3 GTF3C3 GTPBP4 GTSE1 H2AZ1 HASPIN HAT1 HAUS6 HDAC2 HELLS HJURP HLA-DMA HLTF HMMR HNRNPF HSPA14 HSPD1 IGF2BP1 IMMT INCENP IQGAP3 KIF11 KIF14 KIF15 KIF18A KIF18B KIF20A KIF20B KIF23 KIF2C KIF4A KIF4B KIFC1 KNL1 KNSTRN KNTC1 KPNA1 KPNA2 KPNA4 KPNB1 KRR1 LBR LCLAT1 LIN54 LIN9 LMF1 LMNB1 LMNB2 LRPPRC LRRC42 LSG1 LYAR MAD2L1 MALL MAP3K3 MAP6D1 MAPK6 MAPKAPK5 MASTL MCF2L2 MCM10 MCM2 MCM4 MCM6 MCM8 MELK MEST MFAP4 MFN1 MGRN1 MIMS1 MIS18A MIX23 MKI67 MMS22L MND1 MOB1A MOB3C MPHOSPH9 MRPL3 MRPL42 MRPL47 MSH2 MTBP MTFR2 MTHFD2 MTIF2 MTPAP MYBL2 MYO19 MZT1 NAA15 NAA25 NAA50 NAPSA NCAPD2 NCAPD3 NCAPG NCAPG2 NCAPH NCBP1 NDC1 NDC80 NEDD1 NEIL3 NEK2 NFATC1 NFIX NIPAL3 NKX2-1 NMD3 NOL10 NRAS NUF2 NUP205 NUP37 NUSAP1 OIP5 OPA1 ORC1 ORC6 PACC1 PAICS PAK1IP1 PAK2 PARP2 PARPBP PAWR PBK PCLAF PCNA PDCD10 PDK2 PDSS1 PFN2 PGAM5 PGM3 PIF1 PIMREG PINK1 PKMYT1 PLK1 PLK4 PNP PNPT1 POC1A POC1B POLA2 POLE POLE2 POLQ POLR2D PPAT PPP1CC PRC1 PRIM1 PRKDC PRMT5 PRPF40A PRR11 PRTFDC1 PSMC3IP PSMD11 PSMD12 PSMD2 PSME3 PSRC1 PTTG1 PUS7L PWP1 R3HDM1 RAB10 RACGAP1 RAD18 RAD51 RAD51AP1 RAD54B RAD54L RAE1 RAN RANBP1 RBM17 RBPMS RDM1 RFC3 RFC4 RFC5 RFWD3 RHPN2 RIOK1 RNASE1 RNASEH1 RNASEH2A RNF34 RPAP2 RPAP3 RPE RPS6KA1 RPS6KA2 RRM1 RRM2 RSRC1 RTTN RUMY1 RUMY2 RUMY4 RUVBL1 SACK1D SAPCD2 SASS6 SBNO1 SCN4B SELENBP1 SELENOI SENP1 SENP2 SENP5 SFXN1 SGO1 SGO2 SHCBP1 SKA1 SKA3 SLC27A1 SLC2A1 SLC33A1 SMC2 SMC4 SMNDC1 SNRPA1 SNRPD1 SPAG5 SPATS2 SPC24 SPC25 SPDL1 SRPK1 SRSF9 SSX2IP ST3GAL5 ST6GALNAC6 STIL STING1 STRAP SUDS3 SUV39H2 SUZ12 TACC3 TAF1A TAF5 TBC1D31 TCP1 TDG TEAD4 TEF TERF2IP TESMIN TEX10 TFAM TFEB TFG TFRC TICRR TIMCC TIMELESS TK1 TMEM125 TMEM8B TMPO TMTC3 TNFSF12 TNS1 TOM1L2 TOMM70 TOP2A TOPBP1 TPX2 TRA2B TRAIP TRIM59 TRIP13 TROAP TTF2 TTK TUBA1C TUBB TWF1 TYMS U2SURP UBA2 UBA6 UBE2C UBE2S UBE2T UBE2V2 UBTD1 UBXN2A UCK2 UHRF1 UMPS UNG USP14 UTP6 VAMP2 VPS33A VRK1 WDHD1 WDR12 WDR43 WDR53 WDR75 WDR76 WDTC1 XPO1 XPOT XRCC2 YME1L1 ZBTB4 ZC3H15 ZC3H8 ZNF367 ZWILCH ZWINT
Column: pone.0187356.s001.xlsx-Sheet1-Genes_co-expressed_with_ECT2_in_LUAD
Caption: ECT2 in LUAD and LUSC (|Pearson’s r| ≥ 0.4 and |Spearman’s r| ≥ 0.4) (**S1 Table**)  The genes co-expressed with ECT2 in LUAD and LUSC.(XLSX)  Click here for additional data file

Genes (370): ABCA5 ABCB10 ABCC5 ACAP2 ACAT2 ACOX2 ACTL6A ACTR1A ACVRL1 ADAM17 ADAM23 ADD2 ADH7 ALG3 ANAPC7 ANP32E ANTXR2 ANXA6 AP2A1 ARFRP1 ARHGEF17 ARHGEF26 ARL6IP6 ASF1A ATAD5 ATG2A ATP11B ATP2B1 AURKB B3GNT5 B4GALNT1 BCL9L BLMH BORA BRCA1 BRCA2 BRIP1 BUB1 BUB1B CACYBP CCDC117 CCDC138 CCDC51 CCNA2 CCNB2 CD151 CDC45 CDC6 CDK2 CEBPG CEBPZ CENPK CEP20 CEP76 CEP78 CFH CHEK2 CISH CKAP2 CKAP2L CLCN2 CLEC11A CLIC3 COCH COIL COL16A1 COLGALT2 COMMD2 COP1 CORO1C CPAP CPTP CRLF3 DARS1 DCUN1D1 DDIAS DDX18 DDX52 DENND6B DGKE DGKG DHX36 DKC1 DNAJB11 DNAJC19 DNASE1L1 DSCC1 DTL DUS4L E2F7 EFEMP2 EHD1 EHD2 EHHADH EIF2A EIF4A2 EIF5A2 ELK3 EME1 EML3 ENG EPCAM ERAL1 ETS1 EXO1 EXOC6 EXOSC2 EZH2 FAM131A FAM20B FAM89B FANCG FANCI FBLIM1 FBLN2 FBXO30 FHL2 FHL3 FXR1 GCLC GFM1 GGT5 GLIS2 GMPS GNA13 GNAI2 GNPTG GOLIM4 GPAT3 GPD2 GPSM3 GRAP GSTA4 GTSE1 HASPIN HAUS8 HDAC7 HECTD3 HELLS HIC1 HJURP HPRT1 HS6ST2 ICE2 IFT80 IGFBP4 IL4R JAK1 JAKMIP2 JAKMIP3 KCNMB3 KIAA0513 KIF11 KIF15 KLHL23 KLHL24 KNSTRN KPNA4 LCLAT1 LIG3 LIN9 LNPK LYPLA2 MAGEF1 MAP7D1 MCAM MCCC1 MCM6 ME1 MELK MFN1 MGAT1 MGRN1 MMP23B MMS22L MPHOSPH9 MRAP2 MRPL47 MTHFD2 MVP MXD4 MYNN NBL1 NCAPH NCBP1 NCEH1 NDUFAF7 NDUFB5 NEMP1 NHERF2 NLGN1 NOL11 NT5C3B NTRK2 NUCB1 NUF2 NUP37 NUP88 NUSAP1 OIP5 ORC6 OSBPL5 PABIR2 PARPBP PCYT1B PDCD10 PDLIM2 PDLIM7 PDXK PFN2 PGAP4 PHC2 PHC3 PHLDB1 PIGS PIGW PIGX PIK3CA PINK1 PIR PITPNM1 PLD1 PLEKHM2 PLK3 PODNL1 POLDIP2 POLR2D POLR2H PPM1D PPP1R13L PPP1R18 PPP1R2 PPP1R2B PRIM1 PRKCI PRPF4 PRPSAP2 PSAT1 PSMD11 PSMD2 PSME3 PTDSS1 PTGIR PUS7 PXDC1 PXN RACGAP1 RAD51 RAD51AP1 RAD51C RAD51D RAPGEF3 RARA RBMS2 RFC2 RFC3 RFC4 RFC5 RFFL RFXAP RIT1 RMI1 RNF13 ROBO4 RPA1 RPIA RPL22L1 RPL39L RPS6KC1 RRAS RSRC1 RUMY1 RUMY2 RUMY4 SACK1D SBNO2 SCIN SCN9A SEC62 SELENOI SENP2 SERPING1 SFXN1 SFXN3 SGO1 SGO2 SHROOM4 SIAH2 SIPA1 SKA2 SKA3 SKI SLC12A4 SLC25A15 SLC35G1 SLC39A13 SLC75A1 SMC2 SMC4 SNX33 SOD3 SOX2 SPAG5 SPAST SPC25 STAB1 STING1 STK26 STRBP SUFU SUZ12 SYNPO TADA2A TBC1D17 TBC1D2B TBCCD1 TBL1XR1 TCF25 TEX10 TFEB TFRC TGFBR2 TIE1 TK2 TMEM116 TMEM204 TMEM38B TMEM41A TMEM97 TMPO TMTC3 TOM1L1 TOP2A TOR3A TPRG1 TRA2B TRIM59 TRIM8 TSEN15 TSPAN4 TTC13 TTC21B TXNRD1 UBA2 UBE2T UBTD1 UBXN7 UGT1A6 UGT1A9 UGT8 USP13 USP39 UTP18 VAMP4 VDR WASF1 WBP1L XPOT XRCC2 ZBTB47 ZC3H8 ZFP36L2 ZMAT3 ZNF207 ZNF280C ZNF639 ZNF800 ZNHIT3 ZWILCH ZYX
Column: pone.0187356.s001.xlsx-Sheet1-Genes_co-expressed_with_ECT2_in_LUSC
Caption: ECT2 in LUAD and LUSC (|Pearson’s r| ≥ 0.4 and |Spearman’s r| ≥ 0.4) (**S1 Table**)  The genes co-expressed with ECT2 in LUAD and LUSC.(XLSX)  Click here for additional data file

Genes (98): ACTL6A ADAM17 ANAPC7 ARL6IP6 ATAD5 AURKB BORA BRCA1 BRCA2 BRIP1 BUB1 BUB1B CCDC138 CCNA2 CCNB2 CDC45 CDC6 CDK2 CENPK CEP76 CEP78 CHEK2 CKAP2 CKAP2L DCUN1D1 DDIAS DHX36 DKC1 DNAJB11 DSCC1 DTL EME1 EXO1 EXOSC2 EZH2 FANCG FANCI FXR1 GFM1 GMPS GTSE1 HASPIN HELLS HJURP KIF11 KIF15 KNSTRN KPNA4 LIN9 MCM6 MELK MFN1 MMS22L MPHOSPH9 MRPL47 MTHFD2 NCAPH NUF2 NUP37 NUSAP1 OIP5 ORC6 PARPBP PDCD10 PFN2 POLR2D PRIM1 PSMD11 PSMD2 RACGAP1 RAD51 RAD51AP1 RFC3 RFC4 RFC5 RSRC1 RUMY1 RUMY2 RUMY4 SACK1D SELENOI SENP2 SGO1 SGO2 SKA3 SMC2 SPAG5 SPC25 SUZ12 TFEB TMPO TMTC3 TOP2A TRA2B UBE2T UBTD1 XRCC2 ZWILCH
Column: pone.0187356.s001.xlsx-Sheet1-Overlap_genes
Caption: ECT2 in LUAD and LUSC (|Pearson’s r| ≥ 0.4 and |Spearman’s r| ≥ 0.4) (**S1 Table**)  The genes co-expressed with ECT2 in LUAD and LUSC.(XLSX)  Click here for additional data file

Paper: PMC5663495
